Gene lists read by software from the paper's tables and supplementary files (Rummagene). Names were converted to human gene symbols, whatever the organism studied; row order is not kept.

Genes (1023): CCDC92B CYP1B1 TPPP TBX2 C1orf226 PGBD5 ETV4 HSPA2 ME1 SOWAHA SLC2A12 NSG1 CNGB1 ROBO4 TBX20 C1QTNF6 ACHE TMEM26 SDC1 FGL1 CHAC2 KCTD15 STK32A ITGB6 FAM167A DLL1 TMEM138 ACSS1 DUSP4 EIF4E1B RASD2 TEK NKAIN4 ASZ1 AQP3 COL13A1 HRH3 HOXB8 ST6GALNAC5 FAT2 NHSL2 PDGFRA HEYL PIWIL1 CCL26 CTSS KCNT1 CFD LRATD1 PHYKPL ALPK3 NTNG2 TMOD2 AMY2A CACNB2 MEIG1 SLC24A2 TLR4 MATN3 C3 PRPH MEIOC TLL2 NANOS1 CALML4 ABCA8 FBN2 MID2 SEPTIN9 ALS2CL SLC15A5 PLCH1 ATP10D DOCK8 TMEM184A GLIS1 TMEM141 RASSF7 MYORG ENG ADAMTS17 PICALM RARRES1 OGN FBLN1 ADGRF5 USP18 SYT1 PTPRB ST8SIA2 AGTR2 IRF8 MCUB NAPEPLD CCDC85A CAB39L APOLD1 F10 TGFBR2 SH3BP2 CDH5 NT5C1B GPNMB SP9 ELK3 H2AX SLC8A1 TBXT TRIM47 COL4A1 RETREG1 PLVAP DEPTOR RIPK2 LCP1 SYPL1 RASGRP1 PCSK1 EMP2 TAS1R3 LRRC75A TMEM167B GABBR2 SLC16A4 AKAP12 DLG5 FREM2 BHMT BTG4 HOXB5 FAT1 ITPRIP RGS4 OLFML2B ADAMTSL1 ARAP3 MCF2L SPO11 TRPC6 BDNF PLA2R1 JPH1 APCDD1L HPSE2 MTUS2 STIM2 GLRX SCML2 ARHGAP25 RHOJ ROR1 MYOM2 ENHO DHCR7 C1S RGS7BP HOXB4 DIXDC1 PGM2L1 PARP14 ANPEP CNP PLEKHO1 CSPG4 CLIC3 RASGRF1 SLC6A2 TCF21 SPON1 STAT1 FGF16 ASIC1 KRT18 FA2H WEE2 ARHGEF3 SLC12A8 PKNOX2 SPI1 MFGE8 GRP RSPO4 PROCA1 MINAR1 CADM1 ADAMTS1 PLS1 HGF PI15 PHYH LEO1 LRFN2 ZNF703 SLCO2A1 UGCG ZNF536 SGCD SOWAHC SLA2 TGFBR3 MYO1H CERS1 CLMN SEPTIN10 KRT10 EDNRA KLHL4 KCNH2 FNDC1 CFTR MMRN1 RIPOR1 GRM8 MCTP2 KLF2 NR5A2 TNFSF13B CMKLR1 ANXA8 SNTG1 PDLIM3 IRAG2 EHHADH TRABD2B KCNA1 TP53I3 NHS CPLX1 RAMP1 C1R COL4A2 TEKT1 SLC27A6 JAG2 IL13RA2 ANGPTL1 GLI1 RXFP1 CYP11A1 ADGRL4 NANOG IRF6 AQP1 GASK1A PPP1R36 COL4A3 ALAD PSTPIP1 NRP1 LRRC17 CD200 ZFHX4 DUSP15 UST TNFSF15 TMEM121 IGF1R LAMC3 PTPRE TFAP2C IRF4 MEIS2 TECTA B3GALT2 ICOS PIEZO1 ASPA FRMD4B PSIP1 TEX14 HELZ2 MZT1 ITGB2 SUSD1 ITGA4 SLC5A5 GJA5 ZAR1L CERS6 PLD5 WDFY4 MAK DCBLD1 VCAM1 ZNFX1 KCNF1 SEMA3C SOX10 DSG2 ANXA1 PIEZO2 TNFRSF11A FILIP1 MBNL1 CITED4 BMP15 VWF CHTF8 TERT SETBP1 DCHS1 FGF8 NCALD CTSK EPSTI1 ATRNL1 PODXL P4HA3 PLCL2 SERPINF1 SV2B PIK3AP1 SLC66A1 ADAM22 EDN2 MNX1 OLFML3 COL20A1 IL13RA1 FOXO1 MAEL FKBP10 CD2 GAS6 FABP3 CCR2 NAALAD2 FZD7 SOX18 SYCP2L COL23A1 THSD4 MN1 GALNT16 C1QTNF5 RHOU LAMB1 RIMS1 CHST8 VEGFD SEMA3A TSPAN7 RUNX2 GDPD2 ZNF385D SLC4A11 NBL1 TSHZ3 IGLL1 SLC5A1 SLC26A1 HHIPL2 BLNK SDC3 ADAMTS19 CYP17A1 KREMEN1 C1QTNF12 AMDHD1 TENM4 HSD17B2 SH3YL1 NEIL2 RBPJL KANK1 CHGA TAAR1 GPR17 CPSF4L CFH CMPK2 TRHDE LAMA1 FLT1 BTBD3 COL25A1 GDF3 GNLY ETV1 NBEAL2 SH3D19 PDE9A MAP3K6 BCO1 OSR2 DGAT2 PPM1H SGPP2 SHC4 LAMB3 CASTOR1 CGN TLCD3A UCHL1 NDUFB7 COLEC10 GLIPR2 SOBP HTRA1 THSD7A GREM2 TUBAL3 DEF6 LRATD2 CSF1R LRRC32 MUC1 TUSC1 ZP2 CDH6 PLTP SLC19A2 DNAJC12 LIMD2 CPZ TM6SF1 COL6A3 PRODH P2RY8 CFAP69 ACE ZNF516 SPRY3 FRZB PARM1 GASK1B DNER ARSH REEP1 SOX11 GDF9 DMGDH POP5 MYH7B ACVRL1 HTR1B PCBD2 MAN2A1 MAP3K5 MECOM LBH CERS4 ADAM19 MPZL3 ARX EOGT KCNG1 CIDEA TRAF4 SLC2A9 ARID5A PLXDC2 ANXA7 EMID1 ELOVL1 CSRNP1 NLRC5 NDNF SGK2 AS3MT MMP2 SLC6A14 HOXC6 SLAIN1 CTTNBP2NL STAR MOS TSPAN2 ALDH1A3 GRIN2B TPM2 BHLHE23 EEPD1 HHIPL1 NRXN1 COL5A1 SERTAD2 LRP4 TMSB4X DUSP8 ABCA13 ADAMTSL3 PACSIN1 IRF1 LINGO1 MMP23B SNX5 PRKAR2B GPRC5C PTPN14 CA8 ZP3 CTSA NUDT14 SIX1 ILDR1 P2RY1 S100Z FOXD3 TRPM2 CDKL2 IGSF9B GRIP1 CD34 PENK ZHX2 ALPL TMEM200C S100A16 ATP8B4 CADM2 MOB3C HOXB6 FOXP1 SMPD3 ENPP6 NID1 EBF1 MICALL2 SLIT1 CCNO PRKCB KRT14 WASF3 ECM2 RIPK3 KCNK2 KIFAP3 TMEM140 ZAR1 BMPR2 SEMA6D LHCGR NMNAT3 CDH18 SNAI1 RPH3A SH2D3C NSDHL TENT5D HOXB7 ZIC3 ATP8A2 CDK18 PDE11A ADAM12 RCSD1 CKB TTPA FDX2 TRIM14 RNF182 RASGEF1C DENND2D ZCCHC24 ARL3 MAPK12 RAD51AP2 MYCT1 DRP2 MAOA TUT7 THBS2 FST BCAS1 SPON2 SEMA5B CD36 CAMSAP2 SLC9A9 HES1 FMO3 ESAM EFEMP1 KPNA7 GREB1L ITPRIPL2 CRYAB FRMPD2 ANKRD9 ITM2B CPE RGS5 ESCO2 ESRP1 DPM2 KIF21A HSD17B7 TMEM178B GABARAPL1 GRIA4 SYNPO2 MAFA TENM3 MYO5B SLCO2B1 SAMD9L SCARF1 ZNF385B OBSL1 SH3GLB2 CHL1 PID1 ADAD1 ADGB NCAM2 P2RX7 MOXD1 IFIH1 GGT5 B3GALT5 DEGS2 GTF2A1L HRH2 CALHM4 PAK6 ITPR3 CRTAC1 MEX3B MAPK11 EMILIN3 TLR3 SHISA2 KIAA1210 FABP7 AREG PRKG2 RNF144A RXFP3 PDE6B ITGA9 MMRN2 FOLR1 NACAD KCNQ3 SH2D4A OASL VIPR1 VWA1 PRICKLE2 ITGA1 ZP4 IFIT5 PLAC9 IL1RAP TPST1 NALCN RPL22L1 KCNS3 ALX1 CHST13 KIF1A PTH1R CORO6 BAZ2A COL4A4 SNTB1 SH3PXD2A SOX3 DBN1 DIPK1C PLK3 SAG NEXMIF CCN4 LAPTM5 GJA4 ERBB4 ALOX5 ABCA9 GCNT3 RASGRP3 LAMB2 CDC6 CAPG MUL1 NRP2 DES FSHR LSP1 SEMA3E TAC1 GRB14 EDN1 CHN2 DLC1 DACT1 MPEG1 RFTN1 DLL4 PDGFRB STAT4 PLPPR3 GATA6 LRFN5 SLC1A6 COL6A1 ELOVL4 PLCL1 NPR3 MSX1 TENT5C EFHC2 ITGA11 GPR158 ANGPTL2 ARHGDIB KNDC1 CLDN18 ANTXR1 TPRN C1QTNF7 PSMG4 LPO MDK FAP NEBL DUSP26 CENPV JCHAIN HSD17B1 MITD1 DRD1 FLT4 ANXA11 PTPRF SLC6A17 PLA1A TSPAN13 LY6E IL15 GAD2 STK10 ARSJ TRIM36 CLCN4 SPARC CPN1 SMAP2 FAM13C ENTPD1 ANTXRL HMOX1 KANK3 SMOX RTN1 THBD COL6A2 COL5A2 AMHR2 EFNB1 APLP2 PLEKHG5 FAM20C GSTZ1 TMPRSS2 SOX6 PLN NLGN1 CSGALNACT2 PALMD SYT9 HTRA3 KIFC3 EYS RHOH ADORA2A ST8SIA5 HSPG2 GPR137B NHERF1 PABPN1L SLCO4C1 ITGA8 LPAR3 SOX7 LDB2 SLC5A3 E2F2 COL15A1 PIK3R1 RAMP2 DNAH7 CCDC141 FDPS STC2 UGT8 EOMES EGFLAM UNC5A NDFIP2 C1QC GYPC TTC39A ACSL5 TIE1 ATP2A3 FRMD1 SYBU SEMA3G PRPS2 SFRP5 ESM1 SLC44A3 LGMN CA4 GPC4 P3H4 SNX1 TRPC7 ZBTB42 NTSR1 B3GNT7 GBP1 SEMA3F EPAS1 NOL4 KIAA0040 MCF2L2 MFAP2 FADS2 SCARF2 IGF2BP1 KCNK4 LY75 TSPAN18 SLC35D2 APOA1 H1-8 CA9 USH1C PCSK2 ITIH5 MGAT5B SFN CDH19 CSRP2 PLPP2 LIN7A BMP5 RRAD COL2A1 FBXO43 MRC1 MIEF2 IFITM3 TBXAS1 NMRAL1 FBLN5 PDGFD BHLHE41 BRWD3 FRMD3 NMRK2 PDLIM1 CORO2B GAL3ST4 LZTS1 IFI30 CLIC2 CACNA2D1 SEPTIN12 FAM117B EPHX1 MYO1B TWIST2 ABCB5 NR2F2 TFCP2L1 VRTN THSD7B PCDH1 ACOT11 KCNE4 ECSCR IRAG1 ESR2 KRT19 KCNQ1 TES ROM1 INKA2 BANK1 TRIM2 PPP2R2B PDE3A CHRNA4 PTPN6 CBFA2T3 SIDT1 ADAMTS5 CPM TMEM132D MEGF10 PAK5 HSPB2 MVD KRT17 TH NDRG4 TEC GRK5 TRPC5 POU3F1 EPB41L4A TMEM119 ACOT12 SATB1 C6orf132 EDNRB CIDEC FGD5 GPC1 ABCA4 TRPM8 EPHA3 CRB1 POPDC1 DCX CD74 ZNF366 ADGRG2 GNS DRAM1 SLC35F1 DPP4 TNFRSF19 MINDY4 DGKQ NEFM ITGA7 RBP7 COL18A1 CALD1 PLEKHH3 STRA6 ABCB1 TMEM100 KDR AFAP1L1 TINAGL1 PPDPF GNG10 GSTA2 RTN4RL2 MYCN FLI1 IGSF21 FOXF1 NHERF2 ZNF385C BMP6 JAG1 HEG1 RHPN2 VSIG1 KLHDC7A LURAP1 ACTA1 HLX ACKR4 MYO1D ABCG2 OSGIN1 GRIN2A LARP1B RHOBTB3 IFI6 HOXC8 OSMR DGKZ CDH23 LPAR1 SYCP3 BCHE GRHL1 GRIP2 ISLR ENPP3 DNAH1 GALNT17 TMEM63C SAMD12 NME5 ADCY8 MRNIP GFRA1 PRSS23 HMGCLL1 MMP9 ITPRID1 TP63 IRF9 VCAN TENM1 CNTN5 CDC20B HPX IL34 AGPAT4 ZDHHC15 S100A11 CADPS2 TESC SLC25A4 ADAMTS15 VAV3 CAPN6 PRSS35 CLEC3B CEL MED8 SEMA6B SSTR2 ZFP36L2 MCOLN2 VNN1 GALNT9 ATOH8 FN1 RXFP2 CD7 DOCK10
Column: Table_5.XLSX-Sheet1-Unnamed_1
Caption: were selected as the cutoff criteria, and 120 lncRNAs targeting 1,175 mRNAs were identified (**Supplementary Table 5**)  Click here for additional data file

Genes (9): ACTB IGF1R BMP15 CYP11A1 HSD17B7 FSHR CYP17A1 LHCGR BMPR2
Column: Table_1.XLSX-Sheet1-Unnamed_1
Caption: of the expected PCR product. Specific primers for mRNAs and lncRNAs are listed in **Supplementary Table 1**  Click here for additional data file

Genes (181): PRPS2 TBXAS1 NMRK2 SLC6A17 ILDR1 WDFY4 SNX5 MEIG1 PICALM SLC66A1 PROCA1 PSMG4 LAMB3 MCOLN2 KIF1A TES WEE2 GABARAPL1 STK32A ALAD ESRP1 NME5 PPP1R36 DGKQ IRF6 MYOM2 TUSC1 MZT1 ITGB6 ADAMTS1 COL2A1 ADAMTS19 EHHADH MAP3K5 C1QTNF12 TFAP2C GDF3 ATP10D CKB C6orf132 KREMEN1 DNAH1 BMP15 EDNRB ADAM19 KRT10 FAM117B BTG4 ADAD1 FA2H KCNS3 SHC4 PRODH COLEC10 SYCP2L TENM1 ATP8A2 MEX3B KPNA7 TLR3 ELOVL1 H1-8 BLNK SLC2A12 GPRC5C PARM1 MCF2L TAAR1 FBXO43 NMNAT3 MOS FGF8 NCALD LGMN E2F2 GALNT17 CPM ARHGDIB ZAR1L UCHL1 PTPN14 ZBTB42 BAZ2A SMAP2 EFHC2 GSTZ1 SLC25A4 KCTD15 HSPA2 ITPRID1 SYPL1 SPON2 PLS1 ACHE TRIM14 NUDT14 MED8 TPRN SH3GLB2 MAEL REEP1 MMRN1 MYO1H SLC19A2 ACOT12 CHGA TBXT AMDHD1 UGT8 USP18 P3H4 RBPJL TENT5C GNLY DNER CLDN18 SNX1 MYO5B KLF2 SIDT1 IRF8 NEIL2 SLC6A14 H2AX NEFM SP9 SGK2 BCHE SGPP2 TTC39A GSTA2 ABCG2 RASD2 ERBB4 VSIG1 USH1C SLCO4C1 CADM2 RNF182 BHLHE23 CENPV ANGPTL1 ZNF385B LPO PIWIL1 FOLR1 PABPN1L GRHL1 HTR1B CD2 CFAP69 RETREG1 PLPP2 MPZL3 ABCA13 LZTS1 PLK3 TP63 TEKT1 TGFBR3 CYP11A1 KCNK2 FGD5 PRSS35 CRYAB CERS1 IL1RAP GDF9 ME1 ABCB5 ZDHHC15 GDPD2 PGM2L1 NKAIN4 GATA6 GTF2A1L SHISA2 CPSF4L VRTN EIF4E1B LPAR3
Column: Table_6.XLSX-Sheet1-Unnamed_3
Caption: lncRNAs (ENSGALT00000099549, ENSGALT00000103341, ENSGALT00000097648, and XR_001464460.2) were predicted to target 344 mRNAs (Figure 6, **Supplementary Table 6**)  Click here for additional data file

Paper: PMC7900633
